Paper: PMC6414175
Source: Rummagene, which extracts columns of genes from supplementary tables. Genes are given as human symbols even where the study used another organism, and not in the table's order.

Column: ijmm-43-04-1789.nxml--Unnamed_1
Caption: epidermal barrier function were revealed by gene expression analyses and are presented in Tables II–**V**  Upregulation of epidermal barrier-associated genes following treatment with all-trans retinoic acid in HaCaT cells (n=1 per group;-fold change >2; P<0.05)Gene nameKRT15KRT17KRTAP19-4KRTAP7-1KRTAP4-4SERPINA3SERPINA5SERPINB8SERPINF2SERPINB2PRSS22KLK3KLK6KLK10KLK11KLK13KLK15OCLN OccludinCLDN4 Claudin-4
Genes (17): KLK13, KRTAP7-1, KRT15, KRTAP4-4, KLK11, KLK15, PRSS22, SERPINA3, KRT17, KRTAP19-4, KLK6, SERPINF2, SERPINB8, SERPINA5, SERPINB2, KLK10, KLK3
